Paper: PMC5564529
Gene lists read by software from the paper's tables and supplementary files (Rummagene). Names were converted to human gene symbols, whatever the organism studied; row order is not kept.

Column: oncotarget-08-46875.nxml--Surface_Markers
Caption: monolayer with a spindle-shaped morphology were observed by phase-contrast microscopy after primary culture for 7–**1**  Immunophenotype analysis of passage 3 rASCsCD29CD44CD54CD73CD90CD105HLA-ABCCD31CD34CD45HLA-DP, DQ, DR
Genes (8): CD34, CD44, ICAM1, ITGB1, NT5E, PECAM1, PTPRC, THY1
